Gene lists read by software from the paper's tables and supplementary files (Rummagene). Names were converted to human gene symbols, whatever the organism studied; row order is not kept.

Genes (9): ANGPT2 EDN1 GDF15 ICAM1 KITLG LEP LGALS3 REN SELP
Column: ao2c02585.nxml--analyte
Caption: cartridge-based assays are biomarkers that reflect cardiac injury, oxidative stress, inflammation, and endothelial dysfunction (**Table 1**)  List of Analytes and Immunoassays UsedaNT-proBNPhs-cTnThs-cTnIST2RENaldosteroneANGPT2GDF15LGALS3LEPKITLGSELPICAM-1EDN1d-dimer, ICAM-1, VCAM-1, SELE

Paper: PMC9301769
